Source: Rummagene, which extracts columns of genes from supplementary tables. Genes are given as human symbols even where the study used another organism, and not in the table's order.

Genes (10): B2M CCL5 CXCL10 IFIT1 IFITM1 IRF1 IRF2 IRF3 IRF7 IRF9
Column: 41467_2021_27833_MOESM4_ESM.xlsx-Supplementary_Figure_2-Unnamed_62

Paper: PMC8748754
